Paper: PMC7295954
Source: Rummagene, which extracts columns of genes from supplementary tables. Genes are given as human symbols even where the study used another organism, and not in the table's order.

Column: Data_Sheet_1.DOCX-0-Protein
Caption: proteins associated to other intracellular compartments than PM/endosomes”, and “Secreted proteins recovered with EVs”. **Supplementary Table S1**  Click here for additional data file
Genes (22): ANXA5, ANXA11, ANXA2, ANXA7, THY1, ANXA6, CAV1, GNA13, GNAI2, ANXA4, PDCD6IP, HSP90AB1, EHD2, CD9, APOA1, APOA2, CD151, CD81, RHOA, EHD1, CD63, ANXA1

Column: Data_Sheet_1.DOCX-0-Protein_1
Caption: proteins associated to other intracellular compartments than PM/endosomes”, and “Secreted proteins recovered with EVs”. **Supplementary Table S1**  Click here for additional data file
Genes (21): ACTG1, ITGA8, SDC4, ACTA2, TUBA1C, SDC2, TUBA4B, LAMP2, GAPDH, TUBA1A, TUBA8, APOB, ACTA1, ITGB1, ACTC1, SDCBP, ALB, HSPA1A, SDC1, NT5E, TUBA1B

Column: Data_Sheet_1.DOCX-0-Protein_2
Caption: proteins associated to other intracellular compartments than PM/endosomes”, and “Secreted proteins recovered with EVs”. **Supplementary Table S1**  Click here for additional data file
Genes (22): LMNA, TGFB2, COL12A1, H4C1, TGFBI, COL1A2, COL18A1, COL16A1, FN1, COL11A2, PDGFA, COL1A1, IL6, H2BC1, H2AC12, H2BC9, COL14A1, COL11A1, CANX, H3C4, COL15A1, COL2A1

Column: Data_Sheet_1.DOCX-0-Protein_3
Caption: proteins associated to other intracellular compartments than PM/endosomes”, and “Secreted proteins recovered with EVs”. **Supplementary Table S1**  Click here for additional data file
Genes (21): ACTN3, HSPA5, COL9A1, ACTN4, LGALS3BP, COL6A2, HSP90B1, MFGE8, COL6A1, COL5A3, COL4A4, ACTN1, ACTN2, COL5A2, COL6A3, COL4A1, AHSG, COL4A2, COL5A1, COL3A1, COL7A1
